Paper: PMC7142114
Source: Rummagene, which extracts columns of genes from supplementary tables. Genes are given as human symbols even where the study used another organism, and not in the table's order.

Column: 41598_2020_63246_MOESM1_ESM.docx-3-Variable; 41598_2020_Article_63246.nxml--GBPs
Caption: of HNSCC patients. Interestingly, higher mRNA expression of GBP2 (HR = 0.76, 95% CI: 0.58–**1**)  Supplement
Genes (7): GBP2, GBP1, GBP3, GBP6, GBP5, GBP4, GBP7

Column: 41598_2020_Article_63246.nxml--Gene_Symbol
Caption: further analyzed 50 neighbor genes which were significantly related to GBPs mutations. In the 5**2**  The top 10 type and frequency of GBPs neighbor gene alterations in HNSCC (cBioPortal)ADARIRF6IRF9IRF2CD44STAT1FCGR1ANFATC2ICAM1STAT2
Genes (10): IRF6, ICAM1, CD44, NFATC2, STAT1, ADAR, STAT2, IRF9, IRF2, FCGR1A
